Gene lists read by software from the paper's tables and supplementary files (Rummagene). Names were converted to human gene symbols, whatever the organism studied; row order is not kept.

Genes (32): ABHD1, ALPI, APOD, ASB10, C1orf56, C2CD4C, CCL25, CGB3, CLDN2, CLTB, CSDE1, CUTA, CYB5A, DCTN1, ERGIC3, FAM221A, FGF6, IGFBP3, MT1X, NONO, PLTP, PRKCSH, RPL26, RPS6, RSRP1, SERPINB3, SKP1, TMEM145, UQCRC2, YBX3, ZACN, ZNF385C
Column: or-40-02-0647.nxml--Gene_symbol
Caption: As shown in **Table IV**  DEGs in HPSCCZACNCGB3ZNF385CC2CD4CABHD1CCL25MIR637SNORD23CLDN2SNORD20TMEM145FGF6ASB10ALPIC1orf56MUM1RPL26RPS6SKP1YBX3APODERGIC3MT1XIGFBP3CSDE1NONOSERPINB3PLTPCYB5ACUTARSRP1UQCRC2DCTN1CLTBPRKCSHFAM221A

Paper: PMC6072292
